Paper: PMC12808516
Gene lists read by software from the paper's tables and supplementary files (Rummagene). Names were converted to human gene symbols, whatever the organism studied; row order is not kept.

Column: mmc3.docx-0-Supplementary_Table_3
Genes (6): SOX2, ALCAM, ITGB1, LOXL2, GAPDH, CD44

Column: mmc4.csv--Unnamed_5
Genes (1038): CELF2, PCDHGA9, S100A6, PCYOX1, SEMA4C, RBM8A, SOCS3, NR4A2, HBEGF, ARHGEF10, MAN1A1, IP6K1, CHD1, DAAM1, NR2F2, NUCB2, NDRG1, SLC44A1, MGST1, ADD3, PTCH1, NIBAN1, RPL14, CDKN1A, ANP32B, THBS3, PDGFRL, ANXA5, PJA2, RPS28, KCTD12, TGFBI, ID1, ZMAT3, TAF1D, TPI1, MYOF, SCN7A, PSMC3, RPL35, LRIG1, DYNLL1, PCDHGA7, WNT5A, TGM2, ZBTB38, EMP1, PER1, ACP5, PCDHGA8, EMP3, GOLM2, VKORC1, FAM162A, EPSTI1, NDUFB2, TLE5, SH3BGRL3, SEMA4A, CFH, ANTXR2, PTGIS, DPP7, GJC1, EPAS1, LAMTOR2, PPP1R14A, MRPS21, DST, RELB, SOX4, NFATC4, TRAPPC2L, OAF, TRIR, NUCLEOLIN, ISG20, PXDN, ATP6AP1, SCRN1, RFXANK, TAGLN, IER2, FKBP4, ZFP36, GPC6, DAPK3, LEPROT, FOXO3, DNAJB1, PCDHGB4, THBS4, ELN, RAP1B, FOXL1, UQCRC1, NFE2L2, NDUFB11, SEMA3C, NFIB, SPON2, PCDHGA2, SERPINE2, PCDHGA3, RBM14-RBM4, ADM, DDR2, RPL37A, FKBP5, AKAP8L, PTGS1, CD109, RPS10, CTNNB1, RPL34, CAPZB, PCDHGA4, MMP14, DDX5, DCBLD1, SHC1, KLF9, INAFM1, GGT5, ADAMTS2, GFPT2, RHOB, PCDHGA10, OPTN, RPL23A, FN1, MFAP4, SMIM14, PXN, FAM50A, PKD2, COX7B, TIPARP, C12orf57, RGCC, EHD2, IGF1R, CCT7, ZNF106, PDXK, RPL27A, ADAMTS4, S100A11, YWHAQ, HSP90B1, TMEM158, EMID1, NDUFB10, TTC3, ERGIC1, CALM1, SYNE1, MT-CO2, ADIRF, PCDHGB2, EML4, LGALS3BP, GSN, UNC5B, PLCB1, BICC1, BTG2, A2M, HLA-A, PLTP, SYDE1, FBLN1, ERP29, DNAJC19, ITPKB, KDSR, GPRC5A, SRSF2, ATP1B3, LGALS3, CTNNAL1, SAT1, UBXN1, SLC25A3, CCT8, GLA, GBP4, AHR, RBM25, CFD, LUC7L3, ADAMTS9, MAPRE2, COX7A1, EEA1, IFITM2, MCTS1, FKBP10, NECTIN2, JCHAIN, PLPP3, ESD, OAT, PTGDS, TCIRG1, SRGAP1, BPTF, IDS, PRCP, S100A4, ROMO1, NBL1, MT2A, ATRAID, EGFLAM, LTBP3, EIF1, PALM2AKAP2, VCAM1, RPL8, HIGD1A, CHURC1, SMARCD2, PLA2G2A, CIMAP1B, AKAP9, ATF3, LMOD1, CLIC4, SMOC2, TPPP3, H1-10, CXCL1, PRRC2C, IFT57, PDPN, NLRC5, PAFAH1B2, ANXA1, CXCL14, LAP3, CPQ, CCND1, CES1, PSMB10, LOXL2, NDUFB6, PDK4, SERPINA3, ARID5B, MYO10, COL7A1, AHNAK2, EXOC4, CCDC3, APPL1, INTS6, ATP5MC2, RAMP1, CXCL12, AGPAT2, MT-CO3, EIF3L, ARPC4, HEYL, NELFE, PITX1, TGOLN2, SLC39A7, EHD1, RPS19, ADH1B, EEF1A1, MRPS34, STEAP1, RPS8, RUNX1, VAMP5, DNAJA4, PPM1G, HSPB1, REEP5, MRC2, YTHDC1, MYH9, SDCBP, TSPAN33, ABLIM1, GALNT2, RNASE4, FAM32A, MSRB3, ITPR2, MBNL1, TMEM160, PRNP, ATP6V0C, SYNE2, SRPX, PIK3R1, GADD45B, MGP, ANGPT2, FBN1, SRSF7, SELENOM, PCOLCE, YBX3, CLU, TSHZ2, ALKBH7, CST3, CAV1, MAFF, MRPL27, EPHA3, SH3BP5, SSPN, SNRPD2, TLE4, CHN1, ACP2, SEPTIN9, MGST3, ITM2A, GANAB, MT-ND4, C1QBP, CAPN2, CFL1, SERPINE1, PPIC, CKAP4, RCN1, MTR, HSP90AB1, RASL12, IRS2, PDCD6IP, CNBP, CARHSP1, P3H4, TGFBR2, DIAPH2, SLIT2, IFITM1, CD55, LRRC32, ATP5MK, ADAMTSL4, CCN1, PMAIP1, SGCE, BOC, DPYSL3, SCP2, PLEKHO1, RARRES1, RPS17, CD164, ALCAM, RPL37, FXYD1, CXCL2, BCL2L2-PABPN1, HNRNPA3, NXN, MFRP, PPP1CB, GJA4, RETREG3, NEXN, CMTM3, P4HA2, CPE, RANGAP1, CD44, JUND, ATP6V0B, COL4A1, TXN, CCL2, ARPC5, SASH1, RFTN1, EEF1D, EIF4H, CILP, JUP, TRAF4, MEPCE, TUBB6, ADAMTS1, ANKRD12, PPIF, CYCS, SQSTM1, CCL11, AGRN, SPON1, RPL10A, HLA-F, AXL, ISCU, COL15A1, EFEMP2, ATP5ME, PLEKHA4, CCDC102B, SIPA1L2, ZBTB16, FST, SNRPN, KIDINS220, CLDN4, PDGFRB, AOC3, HPCAL1, SELENOF, CRYAB, RPL10, SFRP2, SYNPO2, ASAP2, IRAG1, PTMA, COL4A2, KLHL21, PMP22, RAB11B, PAM, XAF1, ANXA6, FCGRT, SEMA3B, FZD1, CAPNS1, RPL13, EVA1B, BNC2, RPL15, PLEKHG2, DBNDD2, FOXP1, PCDHGC5, RPL28, THBS1, APOE, MFAP5, IRF2BP2, GSTO1, BTG1, GDI2, NICOL1, AP2S1, UGDH, AKR1C1, RPL7, ARHGAP5, MFGE8, RPL3, CD9, IRF1, ESYT2, ABHD2, C1QTNF3, MRGPRF, ADAM33, BASP1, UQCRQ, EBF1, DIXDC1, PPP1CA, MYC, SECISBP2L, PCDHGA1, ARL6IP5, CBLB, HNRNPA2B1, RARRES2, PFDN5, TMEM176A, PSMB8, EDF1, GLG1, EML1, APLP2, POGLUT3, LDLR, ANGPTL4, PRDM1, GOLGA4, TAP1, WASF2, CTSB, LPAR1, HAPLN3, DNAJC3, TMEM219, SFRP4, TRIOBP, ABI3BP, RPL26, RASSF8, SLC25A44, PGF, HLA-B, ACVRL1, PTP4A3, PLD3, CCDC47, IER3, FRZB, RPL36A-HNRNPH2, GABBR1, SPARC, ADAM28, MED13L, HNRNPU, SRSF5, C3, ITGA1, MMP11, ARL6IP1, MME, CD248, FARP1, TYMP, ENC1, FXYD6, PCDHGC4, CD276, MMP19, POLR2G, FLNC, PDE3A, MCL1, AKAP13, CAB39L, STAT2, SDC4, CAVIN3, ATP6AP2, ZFP36L2, HNRNPDL, RPS9, NRP1, STEAP2, ABCC9, SURF4, PKDCC, PLAAT4, RABL6, BAX, RABAC1, CYBA, RNF13, IL32, ABL1, F2R, HSPA1B, B2M, JPT1, LTBP4, CSRNP1, TMEM43, ARHGAP10, BTF3, CTSL, GBP1, ITGBL1, IL34, OAZ2, EGFR, LAMA5, BST2, UBALD2, NSG1, DPT, RPL38, AHNAK, F3, UQCR11, COL18A1, NAMPT, PAPPA, CAST, GSTP1, YBX1, MAPKAPK2, VIM, ATL3, CD83, PTPN11, GDF15, CCPG1, FOS, ETS1, NAA38, RBP1, NOTCH3, FBXW5, IVNS1ABP, CXCR4, PDE5A, PCDHGA11, WARS1, CRABP2, NFKBIE, NKTR, NDUFS6, ADAMDEC1, BDKRB2, COLEC12, RGS5, SNX9, WNT4, BGN, ABCF1, ASPH, SIRAL2, GAS7, RCAN1, YAP1, CHD3, POMP, CHRDL1, DEPP1, MT1M, CSPG4, SLIT3, PLEKHH2, ACTG2, ARL1, AASS, SYNM, ANK2, C2, COL5A2, GP1BB, AKAP12, RPL36, PSMB9, PET100, IFI27L2, PAG1, RNH1, ISG15, RTF1, RAB24, CYB5A, GSDMD, HSPB6, RNF145, IGLL5, LIMA1, FGFR1, NDUFA13, SYF2, INHBA, CXCL8, SAP18, UAP1, PFKFB3, PRRX1, RPS21, GUCY1A1, PNRC1, PCDHGA12, RPL36A, RPL22, MT-CYB, ALDH2, TMBIM4, PBX1, BRD2, ELOC, TPM1, MEDAG, PIM3, JUNB, GLUL, FYN, BBX, EGR2, SLC25A4, THY1, BMERB1, JADE1, GEM, IL6ST, ZNF704, LRP1, IGFBP4, PCDHGB7, COMT, HSD17B4, ATP5MF, SLC29A1, EEF2, AURKAIP1, ALDH1A1, DIO2, FABP1, NHERF2, NELFB, OLFML3, SPARCL1, STMN1, KRT18, STMN2, ENDOD1, PCDHGB6, LIMS1, COL6A3, DTX4, TERF1, DKK3, GNB2, TRPA1, KIAA1755, TNXB, PSMB1, TUBB3, MT-ND6, POLR2A, FAM20C, TMEM47, C1QTNF6, COL14A1, MYL12B, NT5E, TMED9, NFKBIA, SH3BGRL, OSBPL1A, HEXIM1, NDUFB1, CHID1, ANO6, TNC, TAOK1, SLC7A2, PARP14, STAT1, FGF7, CYB5R3, FKBP2, ARL6IP4, PHLDA1, ELF3, RNASEK, RPS3, EID1, ST6GALNAC6, RNF213, CNN3, MATN2, FGL2, HTRA3, AKR1C3, CALD1, MT-ND2, TBX2, PID1, TGFBR3, PCDHGB1, COX4I1, HMGN1, POLR2L, RPS29, OGN, H2AZ1, PCDHGB5, DLL1, LDHA, PCDHGA6, ECHDC2, MAPKAP1, TOMM7, PRPF38B, RASD1, PCDHGB3, TCEAL4, PLAT, RPL13A, ROCK1, RPL39, PLAGL1, ERRFI1, LAMTOR4, LPP, TNFAIP3, ANXA2, SVEP1, DMD, TMEM205, FBLIM1, NDUFA1, COL1A2, SLC16A2, EMILIN1, TMBIM1, CHD4, SCARA5, CBX7, EIF1AX, RPL22L1, SLC12A7, PCDHGC3, CLIP1, TNIP1, MICALL2, RNF187, IGF1, KRT8, LAMA4, CNN2, TUBA1C, TRIB1, WSB1, C1QTNF5, PTGS2, IGF2, ZBTB20, HES4, GNAS, ITGB1BP1, SSRP1, NR3C1, SEPTIN11, HEG1, RPS24, MRPL23, PNRC2, MAP1A, TAPBP, NCOA1, APOD, CADM3, ZC3HAV1, TACC1, IFIT3, DAB2, CEBPD, GDE1, UBD, NR4A3, CITED2, CARD16, EHBP1, EGR1, HAS1, MT1X, H2AX, SEM1, GADD45G, MAN1A2, USP53, KCNN3, CNN1, PROS1, ZEB1, MYADM, NDUFA10, CTSC, GDF11, COL5A3, GABARAP, PCDHGA5, EPS8, WFDC1, PRELP, PODN, MBNL2, SLC2A3, CLIP2, NDRG2, CTSD, TMEM176B, GPNMB, ZNF428, CRIP1, SNRPF, KHSRP, OSBPL8, NDUFV1, MRPL28, ANKRD10, NFIA, TMX4, NCOA7, ZNF703, GNL1, S100A10, MT1E, SLC22A17, DUSP1, EIF3K, ICAM1, ZNF580, RTN4, AGT, MT-ND3, MYL6, SMARCA4, MYL6B, ECE1, CCDC80, ZNF37A, ZNF331, CXCL3, COLGALT1, HNRNPR, NDUFA6, CUTA, TIMP3, VOPP1, RGS2, POSTN, TCF25, RPS4Y1, FHL1, MGAT5, CRLF1, AK1, SPOCK1, PHIP, EGR3, ECM2, NOSIP, SFRP1, ELF1, GLUD1, PHB1, DCN, SCAND1, MPST, USP36, C1QTNF7, ANXA4, DDX17, PI16, ID2, SLC4A7, HSPA5, IGFBP6, FBLN2, TST, VCAN, EIF4A2, ATP6V0D1, EFEMP1, LENG8, RAB13, PBX3, PDLIM1, SYTL2, AMD1, TMBIM6, SLK, SERPINF1, HSP90AA1, PLXDC1, KLF4, DCLK1, TNS3, C7, RPS6, NRP2, ITGB8, SULT1A1, HES1, MARCKSL1, CYBRD1, CDK11A, RBM4, ZNF148, GREM1, ITM2B, ZNF292, RRBP1, CCND2, NDUFAF8, INPPL1, PSME2, ICAM4, TMSB10, COL8A1, RHEB, NFKB1, WWTR1, GMFG, NDUFS5, LTBP1, LY6E, NCKAP1, FRMD6, MDH1, BABAM1, CYGB, NUMA1, RPLP2, PXDC1, GRK5, MAGED1, TNFRSF12A, PIGR, MYO9A, NHP2, IFI16, SAMD11, FAAP20, FMOD, ATP5F1E, IFI27, SERINC1, PABPC1, ATOX1, RAC1, EPRS1, TXNIP, MYH11, ZFP36L1, SUPT5H, SNX3, SULF2, RNF130, SPTBN1, CD82, RPL21, NOTCH1, TNS1, CSNK1E, PCOLCE2, ABCA10, SGCD, ZNF277
